Paper: PMC10795105
Source: Rummagene, which extracts columns of genes from supplementary tables. Genes are given as human symbols even where the study used another organism, and not in the table's order.

Column: nihms-1956754.nxml-Table_1-Gene
Genes (8): PMAIP1, ITGB2, GZMB, NCR1, FAS, ITGAL, CTLA4, ICOS
